Paper: PMC2896336
Gene lists read by software from the paper's tables and supplementary files (Rummagene). Names were converted to human gene symbols, whatever the organism studied; row order is not kept.

Column: 1471-2156-11-49.nxml--Gene
Caption: 25 SNPs from the three configurations (full, LD99 and LD90; Tables 2, 3 and **4**)  Top RF SNPs in the MS case-control dataset with LD pruning R2 = 0.90SEMA3A* (44.1 kb)FAM164A* (86.0 kb)CTNNA3RGS1* (3.3 mb)PHACTR2FAM164A* (98.8 kb)ADCYAP1* (19.8 kb)PPAPDC1A* (140.0 kb)NPAS3BTBD3* (3.6 kb)PITPNM2ARL15KANK1AACS* (1.3 mb)ASB3RPS6KA1MXD3* (59.7 kb)MSRB2TRAPPC9CCDC113GAS7BLCAP* (581.3 kb)ARHGAP25ATOH8
Genes (14): RPS6KA1 GAS7 CFAP263 ARHGAP25 PITPNM2 ARL15 PHACTR2 KANK1 NPAS3 CTNNA3 ASB3 ATOH8 TRAPPC9 MSRB2
